Paper: PMC6941958 (part 5 of 6)
Gene lists read by software from the paper's tables and supplementary files (Rummagene). Names were converted to human gene symbols, whatever the organism studied; row order is not kept.

Column: 41467_2019_13803_MOESM6_ESM.xlsx-ESCA-GeneSymbol
Caption: package and a workflow that we developed to process cancer data15,16 (Methods; Supplementary Data **3**)  Supplementary Data 3
Genes (2492): AASS, ABCA13, ABCA2, ABCA6, ABCA8, ABCA9, ABCC2, ABCC9, ABHD11, ABI3BP, ABL1, ABLIM3, ACACB, ACADM, ACADS, ACADSB, ACADVL, ACAN, ACAT1, ACBD7, ACER2, ACKR1, ACO2, ACOT7, ACOX2, ACSF2, ACSS1, ACTA2, ACTB, ACTG1, ACTG2, ACTL6A, ACTL8, ACYP1, ADA, ADAM12, ADAM17, ADAM28, ADAM33, ADAM8, ADAMDEC1, ADAMTS1, ADAMTS12, ADAMTS13, ADAMTS14, ADAMTS15, ADAMTS8, ADAMTSL1, ADAMTSL3, ADAMTSL4, ADARB1, ADCK5, ADCY1, ADCY2, ADCY5, ADCY6, ADGRD1, ADGRE2, ADGRG2, ADGRG7, ADH1B, ADH6, ADHFE1, ADORA2B, ADRB1, AFF3, AGMAT, AGRN, AGTRAP, AHCYL2, AHSG, AIFM3, AIM2, AIMP2, AJAP1, AJM1, AK3, AKAP12, AKAP6, AKR7A3, ALAD, ALDH1A1, ALDH1B1, ALDH1L2, ALDH6A1, ALDOB, ALG3, ALOX15, ALPG, ALPI, ALPK3, ALPP, AMH, AMIGO2, AMMECR1, AMT, ANGPT2, ANGPTL1, ANK2, ANKDD1A, ANKRD13B, ANKRD22, ANKRD24, ANLN, ANO1, ANO5, ANO7, ANP32E, ANPEP, ANTXR2, ANXA10, ANXA13, ANXA2, ANXA6, AOC3, AOX1, AP1S1, AP3M2, APBB1, APC2, APLP1, APOA4, APOBEC3B, APOBEC3F, APOBEC3G, APOC1, APOC2, APOE, APOLD1, AQP1, AQP4, AQP9, ARC, ARHGAP10, ARHGAP11A, ARHGAP11B, ARHGAP18, ARHGAP20, ARHGAP24, ARHGAP39, ARHGAP6, ARHGAP8, ARHGDIB, ARHGEF10, ARHGEF15, ARHGEF37, ARHGEF9, ARID3A, ARID5A, ARL11, ARL6IP1, ARL6IP6, ARMCX1, ARMCX2, ARMH4, ARPC1B, ARRB1, ARRDC4, ARSD, ASAP3, ASB16, ASB2, ASB5, ASCL2, ASF1B, ASPM, ASS1, ASTN2, ATAD2, ATAD3C, ATAD5, ATIC, ATOH8, ATP10A, ATP11A, ATP1A2, ATP1B2, ATP1B3, ATP2A1, ATP4A, ATP4B, ATP5F1A, ATP6V0E2, ATP6V1B1, ATP6V1E2, ATP8A1, ATP8B1, ATP8B2, AUH, AURKA, AURKB, AVPR1A, AZGP1, B2M, B3GAT1, B3GNT4, B3GNT5, B4GALNT1, B4GALNT2, B4GALNT3, BAAT, BAIAP2L2, BAMBI, BANF1, BARX1, BATF2, BAX, BAZ1A, BBC3, BCHE, BCKDHB, BCL11B, BCL2A1, BCL2L12, BCL2L2, BDH2, BEGAIN, BEX4, BGN, BHLHA15, BHMT2, BICD1, BID, BIK, BIRC5, BIRC7, BLM, BMERB1, BMP1, BMP8A, BMPER, BMPR1B, BNC2, BOC, BOLA2, BOP1, BRCA1, BRCA2, BRIP1, BRIX1, BST2, BTBD3, BTC, BTD, BTG2, BTN3A3, BUB1, BUB1B, BYSL, C14orf132, C16orf89, C17orf107, C18orf54, C1QTNF12, C1QTNF3, C1QTNF6, C1QTNF7, C1orf115, C1orf116, C2, C21orf58, C22orf23, C22orf39, C3orf18, C3orf70, C4orf46, C5, C5orf34, C7, C8orf76, CA2, CA9, CAB39L, CABYR, CACNA1C, CACNA1H, CACNA2D2, CACNB2, CACYBP, CAD, CADM3, CADPS2, CALCOCO1, CALD1, CALHM6, CAND2, CAP2, CAPN13, CAPN9, CARD11, CARD16, CARD9, CARNS1, CASP1, CASP8, CASQ2, CAVIN2, CBFB, CBX2, CBX3, CBX6, CBX7, CBX8, CC2D2A, CCDC106, CCDC107, CCDC136, CCDC138, CCDC149, CCDC150, CCDC18, CCDC28B, CCDC34, CCDC69, CCDC74A, CCDC74B, CCDC77, CCDC80, CCDC85A, CCDC9B, CCKAR, CCKBR, CCL14, CCL20, CCL25, CCL3, CCL4, CCL4L2, CCN2, CCN5, CCNA1, CCNA2, CCNB1, CCNB2, CCNE1, CCNE2, CCNF, CCNG1, CCNI, CCNJL, CCNP, CCPG1, CCT2, CCT5, CCT6A, CD101, CD177, CD274, CD276, CD300A, CD300LF, CD302, CD44, CD55, CD70, CD80, CD83, CD86, CDC20, CDC25A, CDC25B, CDC25C, CDC45, CDC6, CDC7, CDCA2, CDCA3, CDCA4, CDCA5, CDCA7, CDCA8, CDH13, CDH17, CDH19, CDH2, CDH23, CDH24, CDH3, CDHR3, CDK1, CDK18, CDK2, CDK4, CDKN1C, CDKN2A, CDKN3, CDT1, CDX1, CDX2, CELF2, CELSR3, CENPA, CENPE, CENPF, CENPH, CENPI, CENPK, CENPL, CENPM, CENPN, CENPO, CENPP, CENPQ, CENPW, CEP135, CEP55, CEP72, CERKL, CFAP119, CFAP251, CFB, CFD, CFH, CFL2, CGNL1, CHAD, CHADL, CHAF1A, CHAF1B, CHD5, CHEK1, CHEK2, CHGA, CHIT1, CHML, CHP2, CHPT1, CHRD, CHRDL1, CHRFAM7A, CHRM3, CHRNA5, CHRNA7, CHST1, CHST13, CHST3, CHSY3, CHTF18, CIBAR1, CILP, CILP2, CIMAP1B, CIP2A, CIRBP, CITED2, CKAP2, CKAP2L, CKAP5, CKB, CKLF, CKM, CKMT2, CKS1B, CKS2, CLCN2, CLDN1, CLDN3, CLDN4, CLDN5, CLDN6, CLDN7, CLEC12A, CLEC3B, CLEC4A, CLEC5A, CLEC7A, CLIC6, CLIP3, CLN6, CLN8, CLRN3, CLSPN, CMPK2, CMTM1, CMTM4, CMTM7, CNGB1, CNN1, CNR1, CNRIP1, CNTD1, CNTFR, CNTN4, CNTNAP1, COBL, COBLL1, COCH, COL10A1, COL11A1, COL11A2, COL12A1, COL14A1, COL1A1, COL1A2, COL22A1, COL27A1, COL2A1, COL3A1, COL4A3, COL4A4, COL4A6, COL5A2, COL5A3, COL7A1, COLEC12, CORO2B, COX6B2, COX7A1, CPA2, CPAP, CPEB3, CPEB4, CPM, CPNE1, CPNE7, CPS1, CPXM2, CRAT, CREG2, CRISPLD2, CRY2, CRYAB, CRYL1, CSAG1, CSAG2, CSAG3, CSDC2, CSE1L, CSF1R, CSF2RA, CSPG4, CSRNP1, CSRP1, CST1, CST3, CT45A5, CTAG1B, CTHRC1, CTLA4, CTSB, CTSC, CTSF, CUX2, CXCL1, CXCL10, CXCL11, CXCL12, CXCL16, CXCL17, CXCL3, CXCL5, CXCL6, CXCL8, CXCL9, CYB5D2, CYB5R1, CYBA, CYBRD1, CYFIP2, CYP1B1, CYP27B1, CYP2B6, CYP2C18, CYP2U1, CYP2W1, CYRIB, CYS1, CYSLTR1, CYYR1, DAAM2, DACT3, DARS2, DBF4, DBF4B, DBT, DCAF13, DCBLD1, DCHS1, DCLK1, DCLK2, DCLRE1B, DCN, DCTPP1, DCUN1D5, DCXR, DDIAS, DDR2, DDX11, DEAF1, DENND2A, DENND2B, DEPDC1, DEPDC1B, DEPDC7, DES, DGKB, DGKD, DGKG, DGLUCY, DHCR7, DHFR, DHRS7, DIP2C, DIRAS1, DISP1, DIXDC1, DKC1, DLC1, DLG2, DLG4, DLGAP5, DLX4, DLX6, DMBT1, DMD, DMPK, DNA2, DNAAF19, DNAAF4, DNAAF9, DNAH2, DNAH3, DNAJB5, DNAJC18, DNAJC2, DNAJC6, DNAJC9, DNER, DNMT1, DNMT3B, DOC2A, DOCK3, DONSON, DOP1B, DPEP1, DPF1, DPP4, DPT, DPY19L1, DRC11, DSCC1, DSEL, DSN1, DTL, DTNA, DTX3L, DTYMK, DUOX1, DUSP10, DUSP19, DUSP2, DUSP9, DYNC2I2, DYNLT2B, E2F1, E2F2, E2F3, E2F7, E2F8, EAF2, ECE2, ECHDC2, ECHDC3, ECRG4, ECT2, EDA, EEIG1, EEPD1, EFNA1, EFNA2, EFNA4, EFNB1, EGFL6, EGR3, EIF2AK2, EIF4A3, EIF4E3, EIF4EBP3, EIF5A2, ELAPOR1, ELFN2, ELL2, EMCN, EME1, EML1, EN1, ENO1, ENOX1, ENPP1, ENPP4, ENPP5, ENTREP1, EPB41L4A, EPB41L4B, EPCAM, EPHB2, EPM2A, EPN1, EPN3, EPOP, EPOR, EPSTI1, ERCC6L, ERH, ERN1, ERO1B, ERP27, ERRFI1, ESCO2, ESM1, ESPN, ESRRG, ETFDH, ETV4, ETV7, EXO1, EXOSC5, EXT1, EZH2, F10, F11R, F12, F13A1, F2R, F2RL3, F8, FA2H, FAAP24, FABP1, FABP3, FABP6, FADD, FAHD2B, FAIM2, FAM107A, FAM107B, FAM110A, FAM110B, FAM111B, FAM124A, FAM13A, FAM13B, FAM13C, FAM149A, FAM174B, FAM177B, FAM184A, FAM20A, FAM24B, FAM3B, FAM47E, FAM81A, FAM89A, FAM91A1, FANCA, FANCB, FANCD2, FANCG, FANCI, FANCL, FAP, FAR2, FAT3, FAT4, FBLN1, FBLN2, FBLN5, FBP2, FBXL13, FBXL6, FBXL7, FBXO43, FBXO45, FBXO5, FCER1G, FCGR1A, FCGR2A, FCGR3A, FCHO1, FEN1, FER1L6, FERMT1, FERMT2, FFAR2, FGD4, FGD6, FGF13, FGF19, FGF2, FGFR1, FGFR4, FGL2, FHIT, FHL1, FHL5, FIBIN, FIGNL1, FILIP1, FILIP1L, FIRRM, FJX1, FKBP5, FLG, FLNC, FLVCR1, FLVCR2, FMO1, FMO5, FMOD, FNBP1, FNDC5, FNIP2, FOLH1, FOLR1, FOSB, FOXC2, FOXD2, FOXF1, FOXF2, FOXJ1, FOXL1, FOXL2, FOXL2NB, FOXM1, FOXN3, FOXP2, FOXP3, FOXS1, FRMD1, FRMD3, FRY, FRZB, FSCN1, FUT1, FUT9, FXYD1, FXYD5, FXYD6, FYB1, FYCO1, FZD2, FZD4, FZD6, FZD8, G0S2, G6PD, GAB2, GABARAPL1, GABRA3, GABRB3, GABRD, GABRE, GABRR1, GAD1, GADD45B, GADD45G, GALNT10, GALNT12, GALNT17, GAPDH, GARNL3, GAS2L3, GAS6, GAS7, GASK1A, GATA3, GATA5, GATA6, GBGT1, GBP1, GBP5, GCLM, GCNT2, GCNT4, GCOM1, GDPD5, GEN1, GFI1, GFRA1, GFRA3, GGCT, GGH, GHR, GHRL, GIMAP6, GINS1, GINS2, GINS3, GINS4, GIPC3, GJA3, GJB4, GJB7, GK, GKAP1, GKN1, GKN2, GLA, GLDC, GLIPR2, GLS, GLUL, GMPR, GMPS, GNAL, GNAO1, GNAZ, GNB1L, GNG7, GNLY, GOLGA7B, GPA33, GPD1L, GPM6A, GPM6B, GPR146, GPR155, GPR158, GPR176, GPR19, GPR50, GPRASP1, GPRASP2, GPRC5C, GPRIN1, GPT, GPT2, GPX3, GRAMD1C, GRAMD2A, GRB7, GREB1, GREM1, GREM2, GRIK3, GRIK5, GRIN2A, GRIN2D, GRIN3B, GRIP2, GSN, GSTM5, GSTP1, GTF2IRD2, GTF2IRD2B, GTSE1, GTSF1, GUCY2C, GULP1, GYPC, GYS2, GZMA, GZMB, H1-4, H2AC25, H2AC6, H2AC8, H2AX, H2AZ1, H2BC11, H2BC12, H2BC18, H2BC5, H3C10, H3C4, H4C11, H4C14, H4C8, HACD1, HAGHL, HAND2, HAP1, HAPLN3, HAS1, HASPIN, HAUS1, HAUS6, HAUS8, HAVCR2, HBA1, HBB, HCN2, HDC, HDGF, HEATR1, HELLS, HERPUD1, HES4, HEY1, HFE, HHEX, HHIP, HIF3A, HIP1R, HIPK2, HJURP, HLA-A, HLA-B, HLA-C, HLA-DRA, HLA-F, HLF, HMGA1, HMGA2, HMGB2, HMGB3, HMGN5, HMMR, HMOX2, HOMER2, HOXA1, HOXA10, HOXA11, HOXA13, HOXA9, HOXB13, HOXB5, HOXB6, HOXB7, HOXB8, HOXB9, HOXC10, HOXC11, HOXC13, HOXC6, HOXC8, HOXC9, HOXD10, HOXD11, HOXD13, HOXD8, HOXD9, HPCAL1, HPDL, HPGD, HPN, HPSE2, HRH2, HROB, HS6ST2, HS6ST3, HSP90AA1, HSP90AB1, HSPB2, HSPB6, HSPB7, HSPB8, HSPD1, HSPE1, HTR1D, HTR2C, HYAL1, IBSP, ICAM1, ICAM5, ICOS, ID4, IDH2, IDO1, IER5L, IFI16, IFI27, IFI27L2, IFI30, IFI35, IFI44, IFI44L, IFI6, IFIH1, IFIT1, IFIT2, IFIT3, IFITM1, IFITM3, IFT56, IGF1, IGF2BP2, IGF2BP3, IGFALS, IGFBP2, IGFBP5, IGFBP6, IGSF6, IGSF9B, IKBIP, IKZF4, IL11, IL11RA, IL12RB1, IL12RB2, IL13RA2, IL15, IL19, IL1B, IL1RAP, IL21R, IL23A, IL24, IL27RA, IL2RA, IL2RB, IL2RG, IL32, IL33, IL33R, IL4I1, IL6ST, ILDR1, ILF2, INAVA, INCENP, INHBA, INHBE, INMT, INPP5A, INPP5J, INSIG1, INTS7, IQCN, IQGAP2, IQGAP3, IRAG1, IRAK2, IRF7, ISG15, ISX, ITGA10, ITGA2, ITGA3, ITGA7, ITGA8, ITGA9, ITGAX, ITGB3, ITGB4, ITGB8, ITIH5, ITM2A, ITPKB, ITPR1, ITPRIPL1, JAG1, JAM2, JAM3, JCHAIN, JPH1, JPH2, JPT1, JUP, KALRN, KANK2, KANK3, KAT2B, KCNAB1, KCNC3, KCND3, KCNE2, KCNE4, KCNG3, KCNH2, KCNIP3, KCNJ11, KCNJ13, KCNJ14, KCNJ16, KCNJ8, KCNK2, KCNK3, KCNMA1, KCNMB1, KCNQ1, KCNQ4, KCNS1, KCNT2, KIAA0513, KIAA1191, KIAA1614, KIAA1958, KIF11, KIF13B, KIF14, KIF15, KIF18A, KIF18B, KIF1C, KIF20A, KIF20B, KIF22, KIF23, KIF24, KIF26B, KIF2C, KIF4A, KIF4B, KIFC1, KIT, KL, KLF15, KLF2, KLF9, KLHDC1, KLHDC7B, KLHDC8A, KLHL15, KMO, KNL1, KNTC1, KPNA2, KPTN, KRT14, KRT17, KRT23, KRT5, KRT81, KYNU, LAG3, LAGE3, LAMA2, LAMB2, LAMB3, LAMC2, LAMC3, LAMP3, LAPTM4B, LAPTM5, LARGE1, LARP6, LCK, LCN2, LCP2, LDB2, LDB3, LDHA, LDHD, LDLRAD2, LEF1, LEFTY1, LEPR, LGALS2, LGALS9C, LGI2, LGI4, LGR5, LHX2, LIF, LIFR, LIG1, LILRB4, LILRB5, LIMCH1, LIMD2, LIMK1, LIMS2, LIN28B, LIN9, LIPF, LIPG, LMF1, LMNB1, LMNB2, LMO3, LMOD1, LMX1B, LONRF2, LOXL2, LPCAT1, LPP, LRCH2, LRFN4, LRIG1, LRP2, LRP2BP, LRP8, LRRC15, LRRC19, LRRC4B, LRRK2, LRRN4CL, LSG1, LSM7, LST1, LTBP3, LTBP4, LY6E, LYAR, LYN, LYPD1, LYPD6B, LYVE1, MAD2L1, MAGEA1, MAGEA10, MAGEA11, MAGEA12, MAGEA2, MAGEA3, MAGEA4, MAGEA6, MAGEA9B, MAGEC1, MAGEC2, MAGI1, MAGI2, MAGI3, MAGIX, MAGOH, MAGOHB, MAMDC2, MAN1C1, MAOA, MAP1A, MAP1B, MAP6, MAP6D1, MAP7D2, MAP9, MAPK12, MAPK15, MAPK8IP1, MAPT, MARCHF1, MARCKSL1, MARVELD3, MASP1, MASP2, MASTL, MAT1A, MATCAP2, MATN3, MCAM, MCM10, MCM2, MCM3, MCM4, MCM5, MCM6, MCM7, MCM8, MCUB, MDFI, MDK, ME3, MECOM, MED30, MEGF8, MEIS1, MELK, MELTF, MEP1A, MEST, MET, METTL1, METTL27, MEX3A, MFAP2, MFAP4, MFAP5, MFSD2A, MICALL1, MICB, MINDY1, MITF, MIX23, MKI67, MLXIPL, MLYCD, MMD, MMP1, MMP10, MMP11, MMP12, MMP13, MMP14, MMP25, MMP3, MMP7, MMP9, MMRN1, MND1, MNDA, MOCS1, MOGAT3, MPDZ, MPP2, MPP7, MPZ, MRAS, MRGPRF, MRPL14, MRPL47, MRPS17, MS4A2, MSC, MSH2, MSR1, MSRB3, MT1E, MT1F, MT1G, MT1M, MT1X, MTBP, MTERF3, MTHFD1L, MUC12, MUC16, MUC17, MUC2, MUC4, MUCL1, MUCL3, MX1, MYB, MYBL1, MYBL2, MYEF2, MYH11, MYL9, MYLK, MYO18B, MYO1B, MYO7B, MYOC, MYOCD, MYOM1, MYOM2, MYORG, MYRIP, N4BP3, NACAD, NACC2, NAGS, NAP1L5, NATD1, NBEA, NCALD, NCAM1, NCAPD2, NCAPD3, NCAPG, NCAPG2, NCAPH, NCF2, NCOA7, NCS1, NDC80, NDRG2, NEB, NECAB1, NECAB3, NEDD4L, NEGR1, NEIL3, NEK2, NEMP1, NETO2, NEU4, NEURL3, NEXMIF, NEXN, NFASC, NFATC2, NFATC4, NFE2L3, NFIA, NFIC, NFIX, NFKBIE, NHERF2, NHLRC1, NHSL2, NIBAN1, NICN1, NKD2, NKX6-1, NLGN3, NLRC5, NMB, NME1, NMI, NNT, NOP2, NOP56, NOP58, NOS2, NOSTRIN, NOTCH3, NOTUM, NOVA1, NOX1, NOX4, NOXO1, NPAS3, NPDC1, NPM2, NPM3, NPR1, NPTX1, NR2C2AP, NR2F1, NR2F2, NR3C2, NR4A3, NR6A1, NRARP, NRM, NRTN, NRXN1, NRXN3, NTN1, NTN4, NUCB2, NUDCD1, NUDT1, NUDT5, NUF2, NUP107, NUP155, NUP37, NUP62CL, NUP93, NUSAP1, NUTF2, NWD1, NXPH3, NXPH4, OAS1, OAS2, OAS3, ODC1, ODF2L, OGN, OIP5, OLFM2, OLFM4, OLFML2B, OLR1, OMD, ONECUT2, OSBPL7, OSCAR, OSM, OSR1, OTX1, OXCT1, P2RX1, P2RY14, P2RY6, P3H1, P4HA3, PABPC1, PABPC1L, PACC1, PACSIN1, PAFAH1B3, PAFAH2, PAICS, PAIP2B, PALM, PALM2AKAP2, PALM3, PANX2, PAQR4, PAQR5, PARD3B, PARP12, PARP14, PARP9, PARVA, PBK, PBLD, PBX1, PBXIP1, PCCA, PCDH10, PCDH7, PCDH9, PCDHB8, PCDHGA12, PCDHGA5, PCDHGB6, PCDHGB7, PCLAF, PCNA, PCOLCE2, PCP4, PCSK9, PDCD2L, PDCD4, PDE1A, PDE1B, PDE1C, PDE2A, PDE3A, PDE4A, PDE4C, PDE4D, PDE5A, PDE7B, PDE8B, PDGFD, PDIA2, PDILT, PDK4, PDLIM3, PDP1, PDPN, PDSS1, PDZD4, PDZK1IP1, PDZRN3, PDZRN4, PEDS1, PEG3, PELI2, PER1, PER3, PEX7, PFDN2, PFDN4, PFDN6, PFKFB4, PFN2, PGA3, PGA4, PGA5, PGF, PGGHG, PGM2L1, PGM5, PGR, PHYHD1, PHYHIP, PI16, PID1, PIF1, PIGU, PIK3AP1, PIK3C2G, PILRA, PIMREG, PINK1, PIP5K1C, PITPNM2, PITPNM3, PIWIL1, PKD1, PKIB, PKIG, PKMYT1, PKNOX2, PLA2G2F, PLA2G7, PLAC9, PLAU, PLAUR, PLBD1, PLCB4, PLCD4, PLCE1, PLCL1, PLCXD1, PLCXD2, PLCXD3, PLEK2, PLEKHG4, PLIN4, PLIN5, PLK1, PLK2, PLK4, PLLP, PLN, PLOD3, PLP1, PLPP1, PLPP2, PLPP3, PLPP7, PLSCR1, PLXNA4, PMAIP1, PMEPA1, PMFBP1, PMM1, PNMA5, PNPLA1, PNPLA3, PNPLA4, PNPLA7, POC1A, PODN, PODNL1, POGLUT2, POLA2, POLD1, POLD3, POLE2, POLQ, POLR2H, PON2, POP1, POPDC1, POPDC2, POU6F1, POU6F2, PPAT, PPFIA1, PPFIBP2, PPIA, PPIH, PPM1K, PPP1R12B, PPP1R12C, PPP1R14A, PPP1R14D, PPP1R1B, PPP1R3C, PPP1R9A, PPP2R3A, PPT1, PRAME, PRAP1, PRC1, PRDM16, PRDM6, PRDM8, PRELID3A, PRELP, PREX2, PRICKLE2, PRIM1, PRIM2, PRIMA1, PRKAA2, PRKAB1, PRKACB, PRKAR2B, PRKDC, PRKG1, PRKG2, PRKN, PRLR, PRPF4, PRR11, PRR19, PRR5-ARHGAP8, PRR5L, PRR7, PRRT1, PRRX2, PRSS21, PRUNE2, PRX, PSAPL1, PSCA, PSD, PSMA3, PSMA6, PSMA7, PSMB2, PSMB3, PSMB8, PSMB9, PSMC3IP, PSMD11, PSMD3, PSME2, PSMG3, PSRC1, PTCHD1, PTDSS1, PTGER2, PTGER3, PTGES, PTGFR, PTGIS, PTGS1, PTK7, PTPN21, PTPRB, PTPRM, PTPRN, PTPRN2, PTRH2, PTTG1, PUS1, PUS7, PXMP2, PYCARD, PYCR3, PYGM, QPCT, QSOX1, QTGAL, RAB11FIP2, RAB17, RAB26, RAB27A, RAB27B, RAB37, RAB5IF, RAC2, RACGAP1, RAD18, RAD51, RAD51AP1, RAD54B, RAD54L, RADIL, RAE1, RAG1, RAI2, RAMP1, RAN, RANBP1, RAP1GAP, RAP1GAP2, RAPGEF3, RAPGEF4, RASD2, RASGRF1, RASGRP2, RASIP1, RASL12, RASSF2, RASSF3, RASSF6, RBL1, RBM20, RBM47, RBMS3, RBP1, RBP4, RBPMS, RBPMS2, RCAN2, RCC1, RCC2, RCN1, RCN3, RCOR2, RDH12, REC8, RECK, RECQL4, REEP1, REEP2, REG4, RELL1, RELL2, RELN, RELT, REP15, REPS2, RFC3, RFC4, RFC5, RFWD3, RFX2, RGL3, RGMB, RGN, RGS1, RGS11, RGS19, RGS2, RHBDF2, RHOB, RHOBTB1, RHOBTB3, RHOU, RIBC2, RIC3, RIMS3, RIMS4, RIPK2, RNASE1, RNASE10, RNASE2, RNASE4, RNASEH2A, RNF122, RNF150, RNF180, RNFT2, RNLS, ROGDI, ROR1, ROR2, RORC, ROS1, RPA3, RPH3AL, RPL22L1, RPL36A, RPL39L, RPP25, RPP40, RPS6KA2, RPS6KA5, RRM2, RSAD2, RSPO3, RTKN, RTKN2, RTL5, RTN4R, RTN4RL2, RTP4, RUMY1, RUMY2, RUMY4, RUNX1T1, RUNX2, RUNX3, RUSC2, RUVBL1, RYR2, RYR3, S100A10, S100A11, S100A3, S100A6, S100A7, S100A7A, S1PR1, S1PR3, SAA1, SAA2, SAA4, SAC3D1, SACK1H, SAGE1, SALL4, SAMD13, SAMD4A, SAMSN1, SARDH, SASH1, SASS6, SATB1, SATB2, SCARA5, SCARB1, SCD, SCN1B, SCN3A, SCN4B, SCN7A, SCN8A, SCNN1B, SCNN1G, SCO2, SCUBE1, SCUBE2, SDHAF3, SDS, SEC14L1, SEC14L4, SEC61G, SECISBP2L, SELENBP1, SELENOM, SEMA3B, SEMA3G, SEMA5B, SEMA7A, SERPINA4, SERPINA5, SERPINB9, SERPINH1, SERPINI1, SESN1, SETBP1, SF3B4, SGCA, SGCD, SGIP1, SGO1, SGO2, SGSM1, SGSM2, SGSM3, SH2D2A, SH3BGR, SH3BGRL2, SH3BP1, SH3GL2, SHC2, SHCBP1, SHE, SHISA3, SHOX2, SHROOM3, SI, SIDT2, SIGLEC10, SIGLEC11, SIGLEC12, SIK2, SINHCAF, SIRPG, SIX1, SKA1, SKA3, SKAP1, SKP2, SLAMF8, SLC12A8, SLC13A2, SLC13A3, SLC13A5, SLC16A10, SLC16A13, SLC16A3, SLC16A7, SLC17A4, SLC19A2, SLC19A3, SLC1A2, SLC22A17, SLC22A4, SLC25A23, SLC25A34, SLC25A4, SLC25A42, SLC26A7, SLC26A9, SLC27A2, SLC2A1, SLC2A11, SLC2A12, SLC2A4, SLC2A5, SLC2A6, SLC2A9, SLC34A2, SLC38A6, SLC39A10, SLC39A4, SLC39A5, SLC39A8, SLC3A1, SLC3A2, SLC41A1, SLC41A2, SLC44A2, SLC45A1, SLC47A1, SLC49A3, SLC4A2, SLC5A12, SLC5A5, SLC5A6, SLC60A1, SLC7A2, SLC7A7, SLC8A1, SLC8A2, SLC9A1, SLC9A2, SLC9A3, SLC9A4, SLCO1B3, SLCO4C1, SLIT2, SLIT3, SLITRK3, SLMAP, SMAD9, SMARCD3, SMC2, SMC4, SMC6, SMOC2, SMTN, SNAI3, SNAPC1, SNCG, SNED1, SNPH, SNRPA1, SNRPB, SNRPC, SNRPD1, SNRPE, SNRPF, SNRPG, SNRPN, SNTA1, SNTB1, SNX10, SNX8, SOBP, SOCS2, SOD3, SORBS1, SORBS2, SOST, SOX17, SOX21, SOX30, SOX5, SP140L, SPAG5, SPARC, SPARCL1, SPC24, SPC25, SPEG, SPINK4, SPOCD1, SPON1, SPP1, SPRN, SPRYD3, SPTBN4, SQLE, SRD5A1, SREBF1, SRPX, SSC4D, SSC5D, SSTR1, SSTR2, ST6GALNAC1, ST6GALNAC6, STAC3, STARD10, STARD13, STARD5, STARD8, STAT1, STC2, STEAP1, STIL, STK31, STK32B, STK33, STMN1, STMN2, STON1, STRA6, STS, STUM, STX12, SUCLG2, SULF1, SULF2, SULT1B1, SULT1C2, SUSD2, SUV39H1, SUV39H2, SVEP1, SVIL, SYBU, SYDE2, SYN2, SYNC, SYNE1, SYNGR1, SYNJ2BP, SYNM, SYNPO, SYNPO2, SYT15, SYT7, SYTL2, SYTL3, SYTL4, SYTL5, TACC1, TACC3, TACR2, TAF1A, TAF4B, TAGLN, TAL1, TANC2, TAP1, TAP2, TBC1D14, TBC1D7, TBC1D9, TBL1XR1, TBX15, TBX3, TBX4, TBXA2R, TCEA3, TCEAL1, TCEAL2, TCEAL3, TCF19, TCF21, TCF3, TCHH, TCHHL1, TCOF1, TCP11L2, TDO2, TDRD5, TEAD4, TEDC2, TEF, TEK, TENT5B, TENT5C, TERT, TESMIN, TFAP2A, TFAP4, TFCP2L1, TFDP1, TFF1, TFF2, TFPI2, TFR2, TFRC, TG, TGFB1I1, TGFBI, TGFBR2, TGFBR3, TGIF2, THBS1, THOC6, THRB, THSD1, THSD4, TIGD1, TIGIT, TIMELESS, TIMP1, TIMP3, TIPE2, TIPE3, TIPIN, TK1, TKTL1, TLCD1, TLCD4, TLE2, TLN1, TLR2, TLX1, TM4SF1, TM4SF19, TM4SF20, TM7SF2, TMC6, TMC7, TMED6, TMEM150B, TMEM151A, TMEM161B, TMEM171, TMEM177, TMEM220, TMEM25, TMEM26, TMEM35A, TMEM45A, TMEM47, TMEM65, TMEM86B, TMEM88, TMEM8B, TMOD1, TMPO, TMPRSS2, TMSB10, TMT1A, TMT1B, TNC, TNF, TNFAIP2, TNFAIP3, TNFRSF10A, TNFRSF11B, TNFRSF18, TNFRSF25, TNFRSF4, TNFRSF6B, TNFRSF9, TNFSF10, TNFSF11, TNFSF12, TNFSF9, TNIP3, TNNT1, TNS1, TNS2, TNS4, TNXB, TOM1L2, TOP1MT, TOP2A, TOP6BL, TOPBP1, TOX, TP53INP2, TPCN2, TPM1, TPM2, TPSB2, TPX2, TRAIP, TREM1, TREM2, TRIB3, TRIM10, TRIM14, TRIM15, TRIM3, TRIM50, TRIM59, TRIP13, TRMT112, TRMT6, TRNP1, TROAP, TRPC1, TRPC6, TRPM2, TSC22D3, TSPAN10, TSPAN11, TSPAN12, TSPAN2, TSPOAP1, TSPYL2, TSPYL4, TTC28, TTC32, TTC7B, TTF2, TTK, TTLL11, TTLL7, TTYH3, TUBA1B, TUBA1C, TUBA8, TUBB, TWIST1, TXLNB, TXNIP, TYMP, TYMS, TYROBP, UBD, UBE2C, UBE2L6, UBE2QL1, UBE2S, UBE2T, UBL3, UCK2, UCN2, UGT2B15, UHRF1, ULBP1, ULBP2, UNC13B, UNC5A, UPK1A, UPRT, USP18, USP2, USP53, UTRN, VAMP2, VAT1L, VAV2, VCX3A, VDR, VEGFB, VGLL1, VIL1, VILL, VIP, VIPR2, VLDLR, VMO1, VNN1, VSIG1, VSIG2, VTN, WARS1, WASF3, WDHD1, WDR12, WDR53, WDR54, WDR62, WDR72, WDR76, WDR86, WFDC1, WIPF3, WLS, WNT11, WNT2, WNT3, WSCD1, WSCD2, XAF1, XBP1, XIRP1, XPO1, XPO5, XPOT, XPR1, XRCC2, XRCC4, XYLT2, YDJC, YEATS2, YEATS4, YPEL1, YWHAZ, ZBED3, ZBP1, ZBTB12, ZBTB16, ZBTB4, ZBTB47, ZC3H12A, ZC3HAV1L, ZCCHC24, ZEB1, ZFP28, ZFP64, ZFPM2, ZFYVE28, ZGRF1, ZHX3, ZMAT1, ZMYND15, ZNF10, ZNF107, ZNF114, ZNF132, ZNF135, ZNF25, ZNF267, ZNF280C, ZNF287, ZNF331, ZNF347, ZNF358, ZNF366, ZNF367, ZNF385B, ZNF385D, ZNF415, ZNF423, ZNF425, ZNF429, ZNF467, ZNF469, ZNF470, ZNF471, ZNF483, ZNF488, ZNF493, ZNF519, ZNF528, ZNF568, ZNF569, ZNF57, ZNF570, ZNF626, ZNF662, ZNF695, ZNF703, ZNF71, ZNF737, ZNF790, ZNF844, ZNF85, ZNF853, ZNF862, ZNF880, ZP3, ZSCAN18, ZWILCH, ZWINT, ZYG11A
